Source: Rummagene, which extracts columns of genes from supplementary tables. Genes are given as human symbols even where the study used another organism, and not in the table's order.

Genes (12): BTN1A1, BTN2A1, BTN3A1, BTN3A2, BTN3A3, H2AC17, H2AC8, H2BC17, H3C12, H4C6, H4C7, HMGN4
Column: 5253920.f2.docx-6-Symbol

Paper: PMC11921858
